Paper: PMC9348858
Gene lists read by software from the paper's tables and supplementary files (Rummagene). Names were converted to human gene symbols, whatever the organism studied; row order is not kept.

Column: hs9-6-e757-s001.docx-1-Gene
Genes (24): ASXL1 CALR CBL CSF3R DNMT3A ETV6 EZH2 FLT3 IDH1 IDH2 JAK2 KIT MPL NPM1 NRAS PHF6 RUNX1 SETBP1 SF3B1 SRSF2 TET2 TP53 U2AF1 ZRSR2
